Paper: PMC7848167
Source: Rummagene, which extracts columns of genes from supplementary tables. Genes are given as human symbols even where the study used another organism, and not in the table's order.

Column: fonc-10-577118.nxml--RBP
Caption: of target protein, including ubiquitination and phosphorylation mediated degradation. These functions are described in **Table 2**  circRNA-protein interaction in human cancer–CNBPFUSEWSR1DDX3SRSF1EZH2FMRPHNRNPKHuR
Genes (8): CNBP, DDX3X, EWSR1, EZH2, FMR1, FUS, HNRNPK, SRSF1
